Source: Rummagene, which extracts columns of genes from supplementary tables. Genes are given as human symbols even where the study used another organism, and not in the table's order.

Genes (388): DECR2, PAN3, CFAP74, CCDC57, POU3F2, ZBED1, CSF2RA, BTLA, EGR1, ERG, MTMR2, SDK1, NEK10, CACNA2D4, NTM, TAL1, ERMARD, MYOM1, HNRNPH1, NSUN2, NR1D2, RAG2, CTNNA1, EDEM2, SFI1, IRX4, DHX29, CLUL1, MLLT3, LANCL2, MEF2D, TMLHE, NCAM2, CREBBP, RAI1, NPAS2, NPR3, ANOS1, CLIC2, MEF2C, FGD1, PLCB4, ITGAL, BCL2L1, TMTC1, HIRIP3, ITSN1, PLPP3, TP53, PLPP2, SPAST, MEGF10, COMMD8, ZNF25, RSPO4, CLN8, GMIP, ULK2, GYG2, DIP2C, COL23A1, NR3C2, KANK1, MTAP, TMEM18, SLC5A12, MYOT, APMAP, ZCCHC7, FKRP, IFT140, TXNL4A, OCA2, ITGA2, ANO5, GJA5, SIM2, PAX5, KCNT2, TBC1D32, TFF1, DNAAF3, TCF3, SLC12A4, MIMS1, ZDHHC15, TSPEAR, JAK3, TGM6, CHD8, LONP2, EPHA7, FBXO10, USP9Y, CECR2, EZH2, FREM1, PIK3R6, DROSHA, PGM5, IKZF3, PRMT2, BACH1, DYRK1A, CD44, SLC13A3, KAT6B, SLC27A5, TMPRSS2, NCAPD3, MYO18A, SAMD4A, DUS2, OPA1, TEP1, FBXO25, TECRL, SPARC, CYYR1, HNRNPUL1, RGL3, TM2D3, LRMDA, SLC7A9, CTCF, COA8, UBTF, BCL9, P2RY8, EBF1, BTG1, TRAPPC10, HSPA13, ETV6, SUZ12, HLCS, RBBP8, RIN2, NF1, VPS53, TMEM240, TBL1Y, SMCP, ARHGEF9, FLT1, IL31RA, RAB23, ARHGEF7, ZFP57, MMS22L, VPS13C, MIER3, SERPING1, DAZAP1, ANKFN1, FLT3, LRP4, DENND1B, OLIG2, LMNA, BACH2, ACOT11, SRY, SLC19A1, CDX2, TSNARE1, GALNT17, USP43, GCDH, SLC17A8, ANKS6, INPP5A, IL3RA, COL19A1, SLC35A1, ALDOB, TIAM1, GALNT9, LDLRAD4, KDM5D, DNMT3B, MARCHF8, SLC1A2, NR3C1, PDE9A, GRIN1, TRMT6, SPIRE1, TRIML1, COL6A2, GNAL, DESI2, ORC3, LETM1, CDKN1B, CPOX, BTG3, SPRED1, CYP4V2, RPS4Y2, URAD, KRAS, GRK1, RPRD2, FLT4, SHOX, EPOR, EPHA6, DNAH5, NUP160, LMO2, LPIN2, CDADC1, APP, ATAT1, ITM2B, GPT2, ADAMTS5, KLHL1, DEAF1, SUN5, MAP3K7, ADSS2, STK31, CD99, WNK1, PDGFRB, SERPINB6, SWSAP1, UGT2A1, PSMD11, ECI2, NXF3, UCKL1, RADIL, DHX15, HTR1E, SNTG1, AKAP17A, SLC9A9, TOX, CHSY1, EHMT1, NFXL1, PTPRO, PBX1, ADCY1, KCNN4, DRC4, ASMT, STAU1, SPAG17, KCNJ6, GLDC, DMD, LMO1, LAMA2, KCNE2, COLEC11, USP3, ABCA13, RBM33, NPC1, ADD1, RB1, SQSTM1, OSBPL2, POP4, ITGA8, IFRD1, CASP8AP2, ANKRD11, BEST1, CPPED1, CTDP1, AEBP2, IGLL1, RASA1, ATXN7L3, CHD7, PNPLA8, ETS2, IKZF1, RIC8A, CDKN2B, CPNE3, SAMSN1, HLF, CAPN10, EPHA1, TOP3B, FAT3, LEF1, NUP210L, BLM, RIPK4, CRLF2, RBPMS, CNTN3, VPREB1, ACSS2, PTPN2, DDHD1, KIF1A, CDC34, TRMU, CNNM3, KCNIP4, PGAM5, DOCK8, RIMS1, CD200, TMPRSS15, DYNC2I1, RBM11, CUL2, RAPGEF5, LOXHD1, FAR2, GFRA2, SUMF2, ITGB2, KLHL32, MED13, DYNC1H1, STIL, FHIT, CSNK1D, KATNAL1, IKZF2, SMOC2, NMT2, PSMG1, CDKN2A, NELL2, SLC22A15, ABCB11, ACOT9, ARHGAP22, MANEA, VPS36, ASXL1, TRPM3, BNC2, TXNDC11, MYB, RMDN1, BRD1, GSR, PCDH11Y, STX10, DCAF10, ZMAT5, PFKP, SCN1A, FER1L5, KIF21A, CDCA2, VIT, NOTCH1, LIPG, XRN1, GAB4, NUP214, INPP4B, KNDC1, PRIM2, ACAP2, RUNX1, NEDD1, PTEN, JAK2, HTR1F, MAPK9, ATP10A, TBL1XR1, PHF6, ABL1, SLC39A4, NXN, KCTD7, DNMT3A, RPS14, SUMF1, TRNT1, ADD3, RCBTB2, ZNF827
Column: PATH-270-241-s002.xlsx-Table_S4-Unnamed_2

Genes (1460): ID1, KMT2B, CYLD, SHOX, DAB2IP, DGKZ, WDR70, CREB1, BCL2L2, FRYL, ESR1, GID4, TMT1B, DAZAP1, ZNF207, JAK3, TAL1, BARD1, CBLB, FGFR3, GPR34, SDHA, GRHPR, NCKIPSD, RTEL1, C2CD2L, WNT7B, MEF2B, H2AC6, GAB1, CBLC, ATG13, TNFRSF10B, H2BC11, USP6, ETV4, PTPN6, MRTFA, DST, EPC1, GHR, RHOH, SSX4, TFE3, GTF2I, CALR, IRF2BP2, AKAP17A, CKS1B, WNT5B, AXIN1, MAP3K14, MMP9, FUS, CARS1, CCND3, CCDC6, ACVR2A, HLF, TPD52L2, NCSTN, ZFYVE19, EEFSEC, FOSL1, HIPK2, CD74, H2BC17, PRKCA, PKM, CD58, TGFBR2, CCNB1IP1, EXT2, TET1, TLX1, FLYWCH1, DKK2, DIRAS3, PTPN11, MTCP1, UBTF, SH3GL2, SEC31A, ATP8A2, HEPH, AHCYL1, CHEK1, IL1R1, PIK3R2, DDX5, TAF15, OLIG1, PRKCD, PIMREG, PIM1, TIRAP, SUFU, GADD45B, PTPRO, PDCD11, CDC14A, RAD51B, TRAF3, ST6GAL1, EGR1, PAX8, DUSP9, LPAR1, ARIH2, XIAP, TMEM127, CDC25A, EPS15, CCDC88C, GATA2, PPFIBP1, PCLO, LGALS3, BCAS3, LMO7, IL6, MAP2K1, ETS2, PPP3CC, SOX10, ELP2, LEF1, KPNB1, HLCS, RAD50, ELN, SUN5, PLCG2, ERCC2, KLK2, EPCAM, RPTOR, MAPK3, RAD52, SLCO1B3, ADD3, MAP2K6, SMAD3, PRF1, RASAL1, YY1AP1, TYK2, PLCB1, EGR2, SAMSN1, KDSR, YPEL5, MAPK8, LEFTY2, TRIM27, UBE2C, CCNE1, RGL3, PPP3R2, RPN1, UFC1, PPP2R2B, EPO, MYO18A, NCOR2, ASXL2, GNA11, DRC9, ADGRG7, FLT1, PLCG1, NAB2, RASGRF2, PICALM, PRKG2, PATZ1, KAT2B, CDKN2D, EPHA10, TYMS, CHN1, FANCC, LNP1, ZIC2, STX5, DDX3X, TMEM230, TMPRSS2, KEAP1, DDX39B, ROS1, ZNF444, LRRK2, SPTBN1, AURKB, DCLK2, DMRTA2, SMCP, TEC, PPARG, EPHA7, TTK, HOXC13, UBE2B, STAT2, HHEX, GAS1, BRAF, GPC3, ARNT, CTDSP2, SLC66A3, MYBL1, U2AF2, EZR, TOX, RICTOR, ACVR1C, NR4A3, TERF2, HUWE1, SPOP, ANGPT1, RMI2, GJA5, YTHDF2, SH3BP1, PRKAR1A, PRMT8, MYC, IL2RA, ITGB3, WNT4, NOS3, NCAM1, SORT1, BRCA2, VEGFC, PPP1R13L, KLF4, LFNG, HRAS, CRLF2, KDM4C, KCNE2, TNFRSF10D, SNCG, DYRK1A, CCK, NGFR, ARAF, BCAS4, POLD1, PROM1, TEAD3, PTK2B, EMSY, RUNX2, TOP1, TACC3, CENPU, PPP1CB, PTTG1, CEBPB, SLC34A2, GNA13, WASF2, STAT6, CEP85L, NPM2, CSNK2A1, LPXN, LAMP2, HNF1A, PTPRR, MN1, ERCC1, MAML2, CACNA1F, CYP1B1, CNOT2, AXL, PLAU, ELF4, SPECC1, OFD1, BCL11A, RUNX1T1, SUZ12, CIP2A, RPS6KA3, CDK1, PBX1, FANCD2, IL3RA, ASXL3, BRD4, THBS1, RGS7, UFM1, FGFR1, PHOX2B, SETBP1, MBNL1, ZNF24, BRCA1, PAK6, NFATC1, LYL1, HES1, SH3D19, CTNNA1, GNA12, RAG2, AKAP12, ERBB2, USP7, KIF5B, KIAA1549, POT1, CAMK2B, SARNP, SLC45A3, FOXP1, LHX4, PTPRK, PRDM16, HOXA3, POU5F1, FLT3, CNBP, MAFB, NFKB2, EGR4, RCSD1, IRS4, SERPINE1, GOSR1, ASPH, AK2, EDNRB, STAG2, CD22, CD274, PRICKLE1, HTRA1, ATL1, IL21R, ID4, IFNG, H3C2, BIRC3, HES5, STYK1, PEG3, FOXO4, CLTCL1, MDM4, MAP3K1, RANBP17, GRB2, RAD21, SET, NOTCH1, FGFR4, PCSK7, MTOR, SMARCA4, TP63, IBSP, BACH2, RUNX1, NDUFAF1, CSF3R, MIPOL1, MAP2K4, BCL6, RALGDS, MACROD1, JAZF1, RABEP1, SLC35A1, KRAS, CDKN2C, AFF3, FRS2, PTBP1, SOX11, NODAL, CDK6, CLP1, RCBTB2, LRIG3, MDC1, TAL2, MCL1, RPS14, TNFAIP3, ATXN7L3, CXCR4, ZMYM2, FOXO1, IDH2, BTBD18, NBN, SEPTIN6, SGK1, IL13, PRKACA, MAGEE1, CD36, BCL9L, BUB1B, ITK, MLLT6, BACH1, ADM, LCK, CANT1, NFKBIA, WDR1, WT1, COL6A3, DIS3L2, EWSR1, TFRC, XBP1, TRAF5, PHF1, SH2D5, CAV1, ZCCHC7, CNOT3, DLL1, CDH11, IKZF3, ASMTL, H2AX, MNAT1, WNT10A, HIF1A, SLC1A2, CSNK1G2, PTK7, CD79A, AHRR, NUP107, USP5, PAK1, BAP1, IRF1, XPO1, ADAMTS5, MADD, SEPTIN9, ACER1, ATF3, DUX4, PTCH1, H2BC12, SMARCA5, PTPA, PMS2, CDC14B, ITGA7, IFRD1, PBRM1, MYH11, MAP2K7, HECW1, KDM6A, MUTYH, SHC1, CCDC28A, FLNA, HMGB1, SETD7, SDC4, TBX15, LGR5, GMPS, GNAO1, KCNJ6, TENT5C, ARRDC4, AFDN, FUT1, PI4KA, MMS22L, WNT3, NOTCH2, SLC19A1, TCL1A, SDHAF2, TGFBI, ZNF521, INHBA, RHOD, STAT1, SS18L1, AMER1, EP400, ERBB4, TFEB, SBDS, PIK3R1, HSP90AA1, HIPK1, MB21D2, ZNF217, PDK1, ERBB3, XPA, FOSB, PDCD1, CCND2, IDH1, GOT1, ITGA5, CEP57, SMC3, FGF9, SNAPC3, TCF7L2, CDK12, NR3C2, H2AC17, SNW1, NUP214, ATRNL1, NF1, IGLL1, PPP3R1, ROBO1, HSP90AB1, KIT, RNF43, LMBRD1, FGF10, RECQL4, AGR3, HNRNPA2B1, ACSL3, DGKB, PSEN1, IRS2, FOXL2, LHX2, ITGAV, TSC1, DPM1, BLM, TGFBR3, DNMT3B, MSI2, DTX4, VTI1A, MAX, RASGEF1A, PAPPA, MEN1, IL12RB2, CRTC3, NUP93, NR6A1, PSD3, FGF1, PTPN2, FLT4, FGF13, CDKN2A, SDHC, TPM3, MAP2, CHEK2, CNTRL, EXOSC6, EGF, MPL, PER1, SMC1A, KMT2A, MAPRE1, MTAP, STK11, ROBO2, APLP2, LIFR, RPA3, HSPA1A, FGF2, FCRL4, MYH9, DEK, CHUK, LMO2, BCR, PASK, NONO, NFATC2, NCOA3, BKGD, FEV, GAS7, ACACA, EPOR, DUSP2, FGF14, PLCB4, CCN6, SOCS2, STRN, INPP5D, GYG2, HDAC1, RANBP2, APC, SLX4, GTSE1, CACNA1G, GLI3, LRRC37B, XRCC6, POLD4, TERF1, FZD2, NUMA1, ERC1, DCN, FGF19, TUSC3, AKAP6, LRP5, ASMT, ERCC3, EIF4A2, SPP1, HDAC6, FBN2, POMGNT1, BCL3, SMAD4, PML, THADA, GATA6, PPP1R13B, CARD11, MAP3K6, KLHL32, SPTAN1, DNMT1, GRIN2B, KSR1, RPS21, AR, EYA2, BTLA, GNAS, PSMG1, SYP, CEBPA, CIT, SMAD2, DDX6, DDX20, ERCC5, EGR3, IRF8, CYYR1, CRADD, PC, OLR1, CDK7, PPP2CB, PRKCG, TCEA1, CILK1, SNX29, PDGFB, NUTM2A, FGFR1OP2, HMGA1, TRAF2, AURKA, PPP3CA, CLTC, EGFR, STAT5A, SQSTM1, ELK4, TPM4, CEP170B, FLT3LG, CXCL8, YAP1, JAK1, U2AF1, XKR3, DLL4, CKB, DOT1L, EP300, PIK3CG, FLNC, FEN1, CSF1, CD8A, FGF23, EPHA1, TSC2, HSPA2, SOCS1, FAS, CAD, NSD2, CDKN2B, PAN3, H1-3, CTNNB1, SH3GL1, BCL9, LMNA, MAPK9, MYCN, H2AC11, CASP8AP2, AK5, RTL8B, PCM1, FZD10, DPYD, FBXO11, SHTN1, CDC50A, RARA, ZBTB16, PRPS1, USP16, ALDH2, DLL3, KDM5C, PPM1D, HTR1E, SUV39H2, RIPK4, SERPINF1, SMAD6, PPFIA2, WDR18, TACC2, MAPK8IP2, HOXA10, MDM2, EPHB6, OLIG2, GBP2, CDKN1C, RAD51, ZNF331, CDC73, SRY, VCAM1, CHCHD7, GANAB, IGL, CREB3L2, KDM5A, PTCRA, LAMA5, RPS6KA2, SRRM3, FLI1, KDR, NIN, FHIT, HAS2, RPL10, HDAC7, AKT2, SRSF3, TFPT, MLLT11, NEURL1, XPC, FANCE, DNM1, SMARCA1, TNC, ABCC3, MAGED1, BAX, RELA, CD19, HOXA13, ANKRD28, DDX10, BAIAP2L1, CHMP2B, MAP2K5, MRTFB, SETD2, NOD1, ID3, PDGFRA, SGPP2, AIP, DAXX, TLX3, BCL7A, MITF, PLEKHM2, NUP98, NSD1, AKAP9, BRWD3, PRRX2, CSF2RA, SS18, GOPC, LRRC59, PCNA, INPP5A, FZD7, PAX3, URAD, NOTCH4, NR3C1, DNMT3A, ZNF585B, BCL2A1, MSH3, ALDH1A1, POLR2H, ATP1B4, PHF6, NTRK2, POM121, SULF1, RASA1, NTRK1, TOP2A, SMARCB1, PPP4C, DDB2, IL7R, THRAP3, SOS1, FANCM, RELN, PRMT2, POU3F2, NUTM2B, SMARCC2, RAD51D, PAX7, HDAC2, CHL1, HOXD13, GNAI1, IKBKE, COL9A3, KAT6A, AFF1, APH1A, ARID1A, SFPQ, ERCC4, CIITA, NCAM2, CRTC1, PLA2G5, PIK3CA, CD28, NTF3, MDH1, IL15, PHF23, AFF4, BRSK1, ACSL6, ZEB2, TAFA2, TFF1, TNFRSF6B, POFUT1, BMP4, EIF4E, FGF4, RCHY1, TP53, CAMK2A, RPL22, MAD2L1, PAX5, GSTT1, NAPA, BCL6B, RAP1GDS1, MAF, IRF4, COL6A2, PIK3CB, PRDM1, PSMD2, NUTM1, FGF3, CDK5RAP2, MLH1, GLI1, ITPKA, CTLA4, CTRB1, ACSBG1, MSH2, RASGRF1, ABL2, BTG2, TGFB3, WNT8B, ARHGAP26, CCT6B, CACNA2D3, CDX1, PRSS8, EPHB1, CAMK2G, LINGO2, CRKL, P2RY8, H4C9, TNFRSF11A, BTK, BCL10, CASP3, TNF, TCF3, SH2B3, RHBDF2, PRMT1, RERG, FANCB, LPP, COMMD1, ARFRP1, SF3B1, CPS1, ITGB2, HOOK3, FGF6, SFRP2, ECT2L, TRHDE, CSF3, MLLT3, HOXA11, PAK3, TFAP2A, ATG5, SRC, HSPA13, COG5, METTL18, CREB3L1, FZD6, WDCP, PLA2G2A, CDK4, PRKCB, COL1A2, TMPRSS15, DUSP26, IRS1, PTK2, PIK3CD, IL1RAP, GRB10, HOXD11, BICC1, RPS6KA1, NDE1, MAP2K3, CCAR2, FCGR2B, BRIP1, SOCS3, TAOK1, STAT3, OMD, ERCC6, SORBS2, CASP7, SYK, ABL1, PRKDC, SEPTIN5, EML1, DOCK1, MATK, RASGRP1, HDAC5, MALT1, GRIN2A, TOP3B, KNL1, WWOX, SPEN, NOTCH3, ZMYM3, CD99, RAC1, FBXW7, FZD8, RRM1, ZRSR2, RB1, MEF2C, COL1A1, ALDOC, TPR, CDK9, NFIB, MSN, NCOA4, TOP2B, DTX1, CSF1R, CHIC2, COL11A1, SMO, FRK, CEP43, EYA1, DNM2, DDIT3, PDE4DIP, MLF1, RYR3, HSPA4, TPO, FOXO3, LCP1, SWSAP1, RAF1, LAMA1, STAT4, LMO1, BCORL1, CTNND2, TIAM1, FANCL, SRSF2, AKT1, RAD51C, BHLHE22, FAF1, TFDP1, IGFBP2, KTN1, STAT5B, FHL2, NCOA1, SP1, MANEA, GABRG2, SOD2, WIF1, PLAT, SDHB, GRID1, USP9X, CARMIL2, ETV6, ITGA8, CMKLR1, CREBBP, PRRX1, FBXO31, EPHA3, GNAQ, TGFB2, PMS1, TRIP11, JAK2, FZD3, REEP3, APP, LOX, WNT2B, BRD3, NFKB1, UTP4, CASP8, PTPRA, ZNF384, RNF213, NT5C2, ATRX, STIL, SSBP2, ACKR3, CLTA, WNT6, BAG4, VPREB1, PDGFA, VEGFA, MLLT10, GNG4, EXT1, CIC, SIRT1, FGFR2, PRKACG, ATIC, PPP3CB, POSTN, CDK2, PAFAH1B2, DNM3, CCNA2, ITM2B, SRGAP3, NKX2-5, ARHGEF12, H1-2, KANK1, HERPUD1, RRM2B, VEGFD, HOXD9, MEF2D, MECOM, H3-3A, BIN1, FANCA, TCTA, DUSP22, ASPSCR1, CTCF, SPRED1, IGF1R, KCNB1, SPARC, FASLG, MMP7, TLR4, TAFA5, BCL11B, INPP4B, ADGRA2, NPM1, BTG3, CXXC4, PDCD1LG2, SHC2, CDKN1B, LYN, ABLIM1, FLCN, TNFRSF14, EPHA2, ETV1, UBA2, GFAP, HNRNPUL1, SPRY2, CENPF, CFAP68, WSB1, WEE1, CARM1, MAML1, USH2A, ICAM1, IGH, TRPS1, WDFY3, CDKN1A, RCOR1, KDM2B, WNT16, TRIM24, EDIL3, DGKI, KMT2C, FSTL3, BCL2, AKR1C3, ABI1, CHST11, SCN8A, NTF4, LTBP1, TP73, KAT6B, PHB1, KALRN, DNAJB1, CPSF6, MAP3K7, PALB2, USP42, CCND1, EBF1, NSD3, COL3A1, GATA3, MYD88, CDC42, KIAA0232, KMT2D, NIPBL, CHD6, BRD1, CEBPD, TEAD2, NRAS, CD79B, ETV5, APOD, NACA, DACH2, PAG1, NDRG1, FANCF, ZFP36L2, MYCL, ZFP64, CYP2C19, PAK5, SPRY4, TFG, ARHGAP20, HOXA9, HSPA5, AHR, MAPK1, SP3, NTRK3, CAPRIN1, VGLL3, MLLT1, EML4, SSX1, NAV3, SLC7A5, MELK, COX6C, BCL2L1, MYB, WNT11, CD70, CPNE1, CEBPE, SNX9, CD200, MAP2K2, PDGFD, WDR90, H2AC16, LRPPRC, AUTS2, POU2AF1, EZH2, SUGP2, CD44, ELL, SERP2, IRAG2, KDM1A, IGF1, PPP2R1B, PTGS2, TAF1, LHFPL6, RREB1, FH, TEAD4, NDC80, TENM1, HMGA2, GRM1, PPP2R1A, DACH1, PRDM7, IGK, ZMIZ1, TET2, BAZ2A, FCGBP, IKZF1, ACE, GRM3, IKZF2, NKX2-1, MGMT, CAPZB, CDK8, CBL, JUN, CBFA2T3, RBM6, ASTN2, E2F1, TBL1XR1, NCOA2, SDHD, DKK4, HIP1, FANCI, ATM, TSHR, HEY1, ZMYND11, DMD, FGF8, TNFRSF17, FANCG, NF2, ORC3, MED12, CHD2, IL1B, PPARGC1A, EPHA5, MEAF6, PFDN5, ATF1, BDNF, VHL, PRCC, NGF, GSK3B, SMAP1, WWTR1, TP53BP1, PDGFRB, CNTN1, HGF, TTL, AMH, CDC25C, GATA1, GIT2, PRG2, PLPP3, LRRC7, GSN, ZC3H7A, SFRP4, MYO1F, SRF, DDR2, MIB1, ZBED1, ZFPM2, PCBP1, TACC1, LRP1B, TEAD1, IL13RA2, DICER1, ERLIN2, BMPR1A, FIP1L1, KLK7, IL2, WNT10B, IKBKB, MUC1, ZNF687, CAMTA1, SSX2, CCNG1, MSH6, ACVR1B, ETS1, WRN, JAG2, DLEC1, EED, SIM2, TLL2, AKT3, RBM15, CDX2, ERG, RTN3, NBR1, CDADC1, NFE2L2, PSIP1, ANLN, CUX1, CTSA, ZFTA, ASXL1, MTUS2, RAC2, MFNG, IGFBP3, AHI1, MRE11, FRMPD4, DKK1, MKI67, RAC3, LASP1, RET, DMRT1, CDKL5, HDAC4, TERT, ELOVL2, YWHAE, MNX1, CCNB3, GOLGA5, JARID2, BTG1, HOXC11, GDF6, CDH1, SOX2, SIK3, TRIM33, NEDD4, S1PR2, ZNF703, ZC3H7B, CCL2, ARHGEF7, ATR, OGA, HDAC3, ENPP2, MBTD1, FOS, CYFIP2, CBFB, RHOA, GPHN, IL3, KLHL6, BCOR, RPN2, NCOR1, MET, SKP2, FNBP1, SIN3A, PTEN, PLAG1, ARID2, H1-4, ALK, HNRNPH1, BIRC6, INPP4A, TCF12
Column: PATH-270-241-s002.xlsx-Table_S5-Unnamed_1

Paper: PMC13576893
